Paper: PMC6394006
Gene lists read by software from the paper's tables and supplementary files (Rummagene). Names were converted to human gene symbols, whatever the organism studied; row order is not kept.

Column: 12864_2019_5532_MOESM2_ESM.xlsx-RT-qPCR_primer_sequences-Additional_file_2_Table_S2_List_of_primer_sequences_used_to_quantify_gene_expression_by
Caption: Results of **2**  Table S2. List of primer sequences used to quantify gene expression by quantitative real-time polymerase chain reaction (RT-qPCR). (XLSX 11 kb)
Genes (11): HOXA2 HOXA4 HOXA10 HOXA5 HOXA11 HOXA3 HOXA7 HOXA13 HOXA6 HOXA1 HOXA9
